Source: Rummagene, which extracts columns of genes from supplementary tables. Genes are given as human symbols even where the study used another organism, and not in the table's order.

Genes (8): USP16, SLC12A1, CEP290, FREM2, BMP3, FOXA1, PAX1, PLEK2
Column: etm-23-01-11015.nxml--Unnamed_4

Paper: PMC8674978
